Paper: PMC10155195
Source: Rummagene, which extracts columns of genes from supplementary tables. Genes are given as human symbols even where the study used another organism, and not in the table's order.

Column: v1.xml-Table_2-Nearest_Protein_Coding_Gene
Genes (12): WRN, CUX1, PKD1L1, CDK18, FUT8, VPS13C, ADAMTS2, SH3RF3, TLE6, TBC1D32, KIAA1217, BTG1
